Paper: PMC10250656
Source: Rummagene, which extracts columns of genes from supplementary tables. Genes are given as human symbols even where the study used another organism, and not in the table's order.

Column: Data_Sheet_1.docx-0-Gene
Caption: detecting runs of homozygosity (ROH). Details of genotyping and quality control are shown in **Supplementary Methods**  Click here for additional data file
Genes (47): CP SLC30A10 QDPR YY1 TOR1A SLC18A2 SQSTM1 CACNA1A PTS EIF2AK2 VPS41 DRD2 PRKRA PRRT2 NR4A2 MED27 RHOBTB2 ADCY5 CIZ1 TUBB4A SCN8A PNKD KCNA1 TSPOAP1 SPR GNAO1 VPS16 IRF2BPL ATP1A3 COQ8A GNAL DDC SLC2A1 GNB1 VPS11 CACNA1B SLC6A3 ANO3 SGCE TH THAP1 COL6A3 KCTD17 MECR HPCA SLC39A14 KMT2B

Column: Data_Sheet_1.docx-0-Dystonia_phenotype
Caption: detecting runs of homozygosity (ROH). Details of genotyping and quality control are shown in **Supplementary Methods**  Click here for additional data file
Genes (15): TOR1A TUBB4A HPCA THAP1 SGCE PNKD VPS16 TH ATP1A3 ANO3 KMT2B GNAL PRRT2 PRKRA COL6A3

Column: Data_Sheet_1.docx-3-Gene
Caption: detecting runs of homozygosity (ROH). Details of genotyping and quality control are shown in **Supplementary Methods**  Click here for additional data file
Genes (25): VPS16 RHOBTB2 ADCY5 SCN8A ATP1A3 PRRT2 TUBB4A CACNA1B CACNA1A KMT2B IRF2BPL SPR EIF2AK2 TOR1A NR4A2 KCNA1 THAP1 CIZ1 PNKD ANO3 SGCE GNB1 DRD2 GNAO1 GNAL

Column: Data_Sheet_1.docx-5-Gene
Caption: detecting runs of homozygosity (ROH). Details of genotyping and quality control are shown in **Supplementary Methods**  Click here for additional data file
Genes (45): IRF2BPL VPS41 GNAL DDC KCNA1 SLC18A2 DRD2 CP THAP1 COQ8A SLC30A10 TSPOAP1 QDPR MECR PTS ATP1A3 KMT2B GNAO1 ADCY5 COL6A3 SLC39A14 TH RHOBTB2 TUBB4A SLC2A1 GNB1 YY1 PRKRA CIZ1 EIF2AK2 PNKD SLC6A3 TOR1A CACNA1B PRRT2 NR4A2 SPR SCN8A SGCE CACNA1A VPS16 SQSTM1 ANO3 MED27 KCTD17

Column: fnagi-15-1207114.pdf-4-Gene
Genes (5): SQSTM1 THAP1 TH COL6A3 ADCY5
